Paper: PMC3586092
Gene lists read by software from the paper's tables and supplementary files (Rummagene). Names were converted to human gene symbols, whatever the organism studied; row order is not kept.

Column: pone.0056765.s004.xlsx-CRC-TISSUE_SITE
Caption: ovarian cancers including those from patients with primary and acquired platinum-refractory disease (Pl/R Ova) (**Table S1**)  Select clinical and demographic information on patient samples evaluated for HRG and HER3 expression. (XLSX)  Click here for additional data file
Genes (6): RGN COX5A AQP1 SI PER1 BCAM
